Paper: PMC6436215 (part 2 of 8)
Gene lists read by software from the paper's tables and supplementary files (Rummagene). Names were converted to human gene symbols, whatever the organism studied; row order is not kept.

Column: 13073_2019_626_MOESM2_ESM.xlsx-PCM-KCNN4
Genes (197): AP1S1, ARAP3, ARFGAP1, ARHGAP5, ARHGEF11, ARHGEF16, ARHGEF18, ARHGEF2, ARSB, ATG7, ATP6V1C1, B4GALT7, B4GAT1, BACE1, BAX, BCAN, BCHE, BET1L, BIRC2, BLMH, BST1, BTRC, C3AR1, CAP2, CASP1, CASP8, CAV1, CCNC, CCND1, CCNG1, CD22, CD2AP, CD9, CDC23, CDC27, CDK19, CEP78, CERK, CERS6, CFLAR, CH25H, CHN1, CISH, CLCN3, CLCN7, CLDN9, COL16A1, COL18A1, COL3A1, COL4A1, COL6A2, COPS2, COPS8, CPLX1, CRADD, CSK, CSNK2A2, CTNNB1, CTNND1, CTTN, CXCL2, DCUN1D1, DDIT4, DDX21, DDX5, DEGS1, DEPDC1B, DERL1, DNMT3B, DOCK3, DOK1, DOT1L, DPYSL3, E2F5, ECE1, EEF1A1, EIF1B, EIF3I, EIF3M, ENAH, ETS1, EXOSC9, F2, F2R, FADD, FBXL4, FCF1, FGF10, FGFR4, FHL2, FIG4, FN1, FYB1, FZD9, GALNT10, GALNT12, GBP2, GNB4, GRB7, GRIA1, GRIK1, GRPEL2, GTF3C5, HDAC7, HNRNPR, HOXB2, HSP90AB1, IARS1, IGF2BP1, IL12A, IL4R, INO80, IRAK2, IRS2, ITGA11, ITGAV, ITGB6, ITPR1, JAG2, KAT8, KDM4D, KLC1, KRT7, KYNU, LAMP1, LCN2, LPAR6, LRP8, LSM6, LTA, LUM, MAF, MAP4K4, MAPK10, MAPK8, MAPKAP1, MIS12, MMP10, MMP13, MRPL3, MS4A2, MSI1, MT2A, MYLK, MYO1C, NACA, NCAM1, NDUFB3, NOTCH2, NPR2, NSUN2, NTNG1, NUCLEOLIN, OPRL1, PAX4, PCF11, PDE3A, PDE6G, PIKFYVE, PLA2G3, PLAU, POLL, POMC, PPA2, PRKCB, PRKCZ, PRKG1, QTGAL, RBPJ, RCOR1, REL, RGS1, RIPK2, RORB, RPL13A, RPL37A, RPS11, RPS28, RXRA, SDC1, SDC4, SLC2A2, SMAD1, SNAP25, SNAPC3, SOX4, SPTLC2, SRGAP3, STAT3, TCP1, TNFRSF10D, TNNI1, TRA2B, TRAT1, UBE2E2, WNT5A, ZBTB16

Column: 13073_2019_626_MOESM2_ESM.xlsx-PCM-LGALS3
Genes (191): AP2S1, ARFGAP1, ARHGAP15, ARHGDIA, ARHGEF2, ARID2, ARPC1B, ASPA, ATP6V1E1, B4GALT6, B4GAT1, BAX, BBS10, BCL2, BDNF, BOC, BTK, BTRC, C3, C3AR1, CAPZA2, CAPZB, CASP10, CCN2, CCND1, CCNH, CCT2, CD151, CD22, CD44, CDC16, CDC27, CDH1, CENPX, CEP63, CEP97, CERS2, CHI3L1, CLDN1, CLDN9, CLEC7A, COL12A1, COL17A1, COL1A1, COL4A1, COL4A5, COL6A3, CPT2, CREB3L4, CRK, CRMP1, CST3, CTNNB1, CTSK, CXCL12, CYLD, CYP1A1, DAB2IP, DDX20, DDX31, DEGS1, DERA, DERL2, DGCR8, DHCR24, DLG1, DLL1, DNMT3L, DOCK7, DYRK2, EDN1, EGFR, EIF1, EIF2S2, EIF3M, ELAVL1, ENO1, ETV4, F7, FAS, FAU, FBXO27, FBXW11, FCER1G, FGF20, FOSL2, FOXK1, GALNT14, GFRA1, GGCT, GHR, GNA15, GOPC, GRB10, GRIA2, HADHA, HDAC2, HGD, HLA-B, HMGA1, HNRNPA0, HNRNPH1, HOXC4, HSPA9, IL12B, IL15, IL7, IMP3, IMPDH2, INO80, ITGA11, ITGB1, JUNB, JUP, KANSL1, KIF26A, KIF2A, KIF5A, KLC1, KLF4, KRT8, LAMA3, LPAR1, LRRTM1, LYAR, MAGOH, MAP4K4, MBD3, MC4R, MCL1, MDH2, MFGE8, MGST2, MMP1, MMP13, MMP14, MOV10, MRPL42, NAT10, NDST3, NDUFAF1, NDUFB9, NGF, NKX3-2, NR3C1, NRG1, NTF3, P2RY10, PAFAH1B1, PCSK1, PDE4B, PDE4D, PDE7A, PDGFRA, PHF21A, PHLPP1, PLEK, POLR3D, POU5F1, PPAT, PRPF19, PTCD3, PTHLH, PTPRC, RASA1, RCL1, RHOV, RING1, RPL22L1, RPL30, RPS18, RPS4X, RPS6, RRAGB, S100A8, S1PR5, SELENOP, SELL, SLC6A3, SPRR1B, SPTAN1, STX17, TAF12, TBL1XR1, TCF7L1, TGFB2, TNFSF9, TTR, UBA2, UNC5B, WNT11

Column: 13073_2019_626_MOESM2_ESM.xlsx-PCM-MMP2
Genes (194): APOD, ARHGAP24, ARHGDIA, ARHGEF1, ARHGEF11, ARID4B, ARPC1B, ARSB, ATP6V1F, BAX, BBS2, BCAN, BET1, BTK, BTRC, C3AR1, CABLES1, CACNA1C, CAMK4, CAPZB, CASP1, CASP4, CAV1, CCNG1, CCT3, CD151, CD81, CDC16, CDH24, CDH3, CDK2, CDK7, CEP78, CFH, CFL1, CFLAR, CHCHD6, CHDH, CLASP2, CNDP2, COL13A1, COL1A2, COL28A1, COL4A2, COL4A3, COL4A6, CRH, CSTB, CTBP2, CTNND1, CXCL1, CXCL12, CYP17A1, CYP24A1, DCN, DDX5, DGKA, DLL1, DLX6, DNAJA1, DNAJA4, DNAJC8, DNM2, DPYSL4, DPYSL5, DSC2, E2F7, EFNA3, EIF1B, EIF2S3, EIF3E, EIF3I, ENAH, EPS15, ERCC6L, ESF1, F2R, FAH, FCER1G, FGA, FGF9, FGFR1, FOSL1, FZD3, GADD45A, GALNT18, GAR1, GBP1, GDF5, GEMIN4, GGT6, GNMT, GRB7, GRIK1, GRIK2, HEY2, HGF, HNRNPA2B1, HNRNPK, HRH1, HSD17B10, HSP90AB1, HSP90B1, IGF2BP1, IL6, IMPDH2, ITGB3BP, ITGB5, JMJD1C, KANK1, KARS1, KAT2A, KIF5A, KLF5, KLK7, KPNB1, LAMB2, LARS1, LDHA, LIN28A, LRRFIP1, LTA, MAGOH, MAP2K7, MAPK12, MCF2L, MCL1, MED16, MED17, MMP2, MRPL1, MRPL47, MSN, MYBBP1A, MYH10, NAMPT, NCF2, NDN, NDUFS1, NFKBIA, NLRX1, NOC2L, NR3C1, PARD3, PDE7B, PDGFA, PDGFC, PDGFRB, PF4, PIGR, PKN3, PLEK, PLK3, PLXNA4, PODXL2, POLR3F, POLR3GL, POU5F1, PPARGC1A, PPRC1, PRDM14, PRKAR1B, PTGES3, RCOR1, REEP2, RFX6, RNPC3, RPL18, RPL34, RPL3L, RSL24D1, RUVBL1, RXFP2, S100A9, S1PR5, SAP30, SIAH2, SKIL, SMAD9, SNAPC4, SYK, TBP, TLE4, TLR3, TLR7, TNFRSF13B, TXNRD2, UBA52, UBC, UGT2B7, UTS2B, VPS37B, WDR5, ZBTB16

Column: 13073_2019_626_MOESM2_ESM.xlsx-PCM-NFKB1
Genes (190): APOE, ARHGDIA, ARHGEF11, ARHGEF2, ASPA, ASS1, ATP6V1H, BCAS2, BECN1, BET1L, BIN1, CABLES1, CACNA1H, CACNA1S, CAMK4, CASP4, CAST, CAV1, CCT7, CD22, CD44, CD96, CDC27, CDH3, CDK2, CDK4, CDK6, CDK9, CEP290, CHD9, CHMP6, CHN1, CHPT1, CLDN1, CLNS1A, COL1A1, COL28A1, COL4A1, COL4A4, COL5A1, COPB2, COX6C, CRB3, CRHBP, CTSH, CTSV, CXCL1, CXCL2, CYP27A1, CYP2S1, DCXR, DDB2, DDX21, DEGS1, DICER1, DKK1, DNAJB1, DPH5, DSC2, DSG2, EGFR, EIF3A, EIF3D, EIF3I, EIF3M, ENPP3, EPHA1, EPHA3, ERAP2, ERCC6L, ESD, ESR1, ETF1, FAS, FBXO5, FGB, FGF2, FGFR1, FOXG1, GAB2, GALNT3, GCG, GEMIN2, GFRA1, GNB4, GRHPR, GRP, H4C1, HNRNPDL, HS3ST4, HSPA9, HSPD1, HSPG2, IDH2, IFITM2, IL18, IL3, IL6ST, INO80, IRAK2, ITGAV, ITK, ITSN1, KARS1, KCNS2, KDM4A, KDSR, KLF4, KPNA4, KRR1, KRT19, LPAR1, LRP1, LUC7L3, MAML1, MAP2K6, MAPK11, MAPK12, MCL1, METAP1, MGST1, MIS12, MOV10, MRPL2, MRPS9, MTF2, MYH10, MYH6, MYH9, MYO1C, MYO6, MYSM1, NCOA3, NDUFV3, NECAP2, NF2, NOP53, NRG1, NSUN6, P2RY2, PARVA, PDGFRA, PFKFB3, PFKP, PGD, PIK3CD, PILRA, PLXND1, POFUT2, PPA1, PPARGC1A, PPP1R15A, PPP3CB, PROK1, PSMB7, PSME1, RARS1, RCC2, REL, RGS16, RNF41, RPL19, RPL4, RPL5, SAP30, SDC1, SDC2, SFRP2, SHMT2, SI, SIRT4, SOCS3, SOD1, SPTSSB, SRD5A1, STAT5B, STK24, TAF11, TAF12, TBPL1, THRAP3, TNFRSF17, TRPV6, UBA52, UBE2G1, UBXN1, UGT2B7, VCL, WNK2, YEATS2

Column: 13073_2019_626_MOESM2_ESM.xlsx-PCM-NR1H2
Genes (187): ARAP3, ARHGEF11, ARHGEF2, ARNT2, ARPC1B, ATP13A2, ATP5F1C, ATP6V0A1, B2M, BDNF, BIRC2, CABLES1, CALR, CAMK4, CARM1, CASP8, CAV1, CCN2, CCNG1, CCT8, CD19, CD44, CDC16, CDC23, CDC7, CDK5, CDK6, CDS1, CFI, CFL2, CHD9, CHMP6, CHN1, CHPF2, CLDN1, CLDN2, CNOT10, COL1A2, COL4A2, COL4A5, COL5A2, COX18, CRB3, CRK, CTNND1, CTSK, CXCL12, CXCL2, CXCL8, CYP1A1, CYP2C19, CYP7B1, CYTH1, DGKE, DLG3, DOCK1, DOCK4, DPH6, DSC2, DSC3, DSP, DST, EEF2, EIF3D, EIF3E, EIF3M, EIF5A2, ENTPD6, EPHB1, EPHB2, EPHB4, ERBB2, ESRRG, EXOSC2, EXOSC9, FANCD2, FBXO27, FBXW11, FGD1, FGF1, FGFR4, FN1, FZD7, FZD8, GALNT6, GLMN, GLS, GRN, GRPEL1, GTF2F2, H4C2, HGF, HLA-B, HNRNPH1, IARS1, IFITM3, IGF2R, IL11RA, IL4R, ING5, ITCH, ITGB1, JAK1, KDM2B, KDM4D, KIF2A, KLC1, LAMC3, LARS2, LCT, LRP5, LRRC8A, LYN, MAGOH, MAP1LC3B, MAPK11, MAPK12, MCRS1, MED17, MED28, METAP2, MRPS10, MTREX, MYH10, MYLK, MYOD1, NDUFV3, NEDD1, NF2, NFKB1, NOP56, NUP188, OAS1, OGDHL, OGT, OLR1, P2RY6, PALS1, PCOLCE2, PDGFRB, PILRA, PLA2G4A, PLAAT3, POLR2B, POLR2F, PPA2, PRKCB, PSMB6, PTAFR, PTPRC, PXN, RAC1, RBM5, RHOC, RNF2, ROBO2, RPL11, RPL23, RPL34, RPL8, RPL9, RUNX2, RXRG, SH3GL3, SIRT6, SLC6A4, SMARCE1, SMURF1, SSR1, SSU72, STAT3, STIM1, SYCE3, SYK, TCF7L1, TFAP2C, TGFB1, TRAT1, TUBA1A, UBE2R2, UFD1, USP24, VARS1, WDR3, XDH, YWHAE, YWHAQ

Column: 13073_2019_626_MOESM2_ESM.xlsx-PCM-PLAUR
Genes (172): ARFGAP1, ARHGEF2, ARPC1A, ARPC1B, ASAH1, ATP5ME, ATP6V0A1, ATP6V0A4, B4GALT6, BIRC2, BIRC3, CAPZB, CAV1, CBX4, CCN2, CCND1, CCNG1, CCNH, CD22, CD63, CDC23, CDH3, CDK2, CDK9, CERS6, CHCHD3, CHEK1, CHMP6, CHMP7, CHN1, CHPF2, CHST15, CNN2, CNTRL, COL17A1, COL3A1, COL4A6, COL5A1, COL6A1, CRYL1, CTSL, CTTN, CXCL8, CYLD, CYP1A1, CYP24A1, CYP2D6, DAPP1, DBNL, DCN, DGKQ, DLL1, DOK1, DSG2, DSP, DUSP1, DVL2, EGFR, EGR1, EIF3M, EPHB6, EPS15L1, ERAP1, ERBB3, ERCC1, ESD, ETF1, EXOSC9, F2RL2, FAS, FBXO5, FCER2, FGF11, FGF4, FGF9, FGG, FZD1, GALNT7, GFRA1, GLI1, GNRH1, GSN, GTF3C4, H4C3, HDAC1, HDAC3, HNRNPK, HRH1, HSPB8, IL6, IL6ST, IMP3, INPP4B, IRF6, ITGA10, ITGA2, KARS1, KIRREL1, KYAT3, LIN28A, LUM, LYN, MAD1L1, MAGOH, MAML1, MAPT, MAT2B, MATN3, MC5R, MED30, MRPL42, MSL2, MTF2, MTHFD2, MYB, MYL4, MYL6, NCAN, NCAPG, NFKB1, NFKB2, NID1, NLRP1, NOB1, NOX3, NUP188, NUP54, PA2G4, PCYT1B, PDCD11, PDGFA, PKD1, PLA2G1B, PLD1, PLEC, PMPCB, POLR3B, PRKCB, PRKCI, PTAFR, PTK2, RNF2, ROBO1, RORB, RPL24, RPL35, RPS12, RPS3A, RUNX3, SELL, SERPINE1, SIKE1, SLC38A2, SMAD3, SMARCE1, SOX9, STAMBPL1, STAT4, SUMO1, SYCP2, SYTL1, TAF9B, TGFB3, TGS1, THY1, TRPV4, TUBG2, UBA52, UQCR11, USP20, USP34, ZNF143

Column: 13073_2019_626_MOESM2_ESM.xlsx-PCM-PTPN12
Genes (176): ARHGAP15, ARPC1A, ARPC1B, ARSB, ASPA, ATP6V0A4, ATP6V0D2, ATP6V1G1, BCAN, BIRC3, BNIP3L, CBX5, CCN2, CCNG1, CD81, CDC16, CDC27, CDH8, CDK2, CDK5, CDK6, CEBPB, CERK, CGN, CHCHD3, CHCHD6, CHN1, CHST10, CLCN3, CNN2, CNOT10, COL12A1, COL27A1, COL4A6, COL6A1, COL6A2, CPSF3, CRB3, CTSS, CXCL12, CXCL6, CYP2J2, CYP2S1, DAXX, DCAF6, DDB2, DGKA, DGKB, DGKZ, DLG3, DNAJC8, DPH5, DSC2, DSP, DUSP7, EEF1A1, EFNA1, EIF4B, ELP1, ENTPD6, EPRS1, ERAP2, ESRP1, EXOC2, EXOC4, F2RL2, FANCE, FAS, FCGR2B, FER, FGF1, FGF7, FGFR1, FGFR4, FGR, FLT1, GAD2, GALNT16, GCNT1, GLS, GNL3, GOPC, GPC2, GSPT2, H4C4, HDAC1, HDAC2, HLA-A, HSP90AB1, HSPA5, HSPD1, IL4I1, IL7, INPP5F, ITGA11, JAK2, JUNB, KCNIP1, KCTD19, KRT19, LIG4, MAPK12, MBTPS2, MCL1, MDN1, MED13, METAP1, MFAP4, MMP24, MORF4L1, MRPS27, MTA1, MYBBP1A, MYBL1, MYH9, MYL10, MYO6, NACA, NDUFA6, NECTIN2, NEU4, NFKB2, NFKBIE, NLRP1, NOP2, NR2C1, NRG1, NUDC, NXF1, OGT, OLA1, OPHN1, OPRL1, PDCD11, PFDN4, PHC2, PI4K2A, PLPP2, PPARG, PPBP, PPFIA2, PSTK, PTHLH, PTK2B, PTK6, PTPRC, PUM1, REL, RPL27, RPL7L1, RPS28, RPS29, RSPO2, SALL4, SIRT1, SLAMF6, SMAD7, SOCS2, STAT5B, SYNJ2, TAF5, TAF6, TAS2R5, TGFB2, TGFB3, THRB, TIMM13, TNFRSF1A, UBE2I, UPF3B, UQCRB, VANGL2, WDR1, YES1, YWHAQ, ZNF830

Column: 13073_2019_626_MOESM2_ESM.xlsx-PCM-RNASEL
Genes (170): ARHGAP24, ARPC1B, ASAH1, ATP6V0A1, ATP6V0D2, ATP6V1C1, B3GNT4, BMS1, CALR, CASP4, CCNH, CCR6, CD96, CDK2, CDK5, CDS1, CENPH, CHCHD3, CHCHD6, CHD9, CHN1, CHPF, CHST10, CIAO1, CISH, CLCN7, CNOT6, COL11A1, COL12A1, COL13A1, COL16A1, COL4A1, COL6A2, COL6A3, COL8A1, CSNK1E, CTNND1, CXCL1, CXCL5, CXCL8, CYP4B1, DAPP1, DCTN6, DGKH, DLST, DOCK1, DPYSL2, DSC3, DUSP9, E2F2, EBI3, EEF2, EFNA1, EFNA3, EIF2S1, EIF2S3, ELP5, ENTPD6, ERCC1, ESRP2, ESRRA, ETS1, FAU, FCER1G, FER, FGF2, FGF7, FGFR1, GALE, GAST, GCNT3, GGPS1, GNAI3, GNB4, GOPC, GPC1, GPC3, GPC6, GRIA2, GRPEL2, GTF2F2, GUCY1B1, H4C5, HMGA1, HNRNPDL, HSPA9, HSPG2, IFITM3, IGF1R, IL7R, IMPDH2, ITPKB, KCNS2, KIF20A, KRT6A, LAMB3, LDHA, LIN28A, LTV1, MED16, MED28, METAP2, MRPL2, MRPS27, MRPS31, MYL6, MYO6, NACA, NDST1, NDUFS1, NEB, NEDD1, NF2, NFAM1, NFKB2, NKX2-5, NLRP3, NMNAT2, NOB1, NR1H2, NRAS, NSMAF, NUP160, ORC3, PAK5, PBRM1, PCOLCE, PDS5B, PHB2, PLB1, POLL, PPFIA3, PTAFR, PTPN6, PTPRF, PXN, RAD52, RAP1B, RASA1, RBMX, REL, RELN, RHOC, RNASEL, RNGTT, RPL35, RPS12, RPS29, SERBP1, SH3PXD2B, SLAMF7, SLIT2, SMARCA5, SQSTM1, STX4, TCF3, TIAM2, TIMM17A, TLR4, TNFRSF13B, TNFSF10, TPI1, TYK2, UQCRC2, UTP6, UTS2, VAV3, WNK2, WNT5B, ZC3H8

Column: 13073_2019_626_MOESM2_ESM.xlsx-PCM-RXRA
Genes (160): ARHGDIA, ARSB, ASPA, ATP6V0A4, ATP6V0D2, ATP6V1C1, ATP6V1E1, BCKDHB, BSG, CAPN2, CASP8, CDC16, CDK5, CDON, CEP78, CHCHD6, CHPF, CHSY3, CLDN1, CNOT9, COL11A1, COL13A1, COL16A1, COL18A1, COL4A5, COL6A3, COL7A1, COL8A1, COL9A3, COPS7A, CSK, CSTF3, CXCL1, CXCL12, CXCL2, CXCL8, CYP2J2, D2HGDH, DBNL, DLC1, DLG3, DPYD, DSC2, DSP, DUSP7, EGFR, EGR1, EIF1B, EIF3A, ELF3, EPHX2, ERAP1, EREG, ESRRA, ETF1, EVPL, EXOC1, F2, FBXL4, FCER1G, FGD4, FGF1, FGF2, FGR, FOXA1, FPR1, GCK, GLB1, GNB4, GPC5, GPC6, GRB2, GRIK1, GUK1, H4C6, HARS1, HDAC9, HNRNPH1, HSP90AB1, HSPA5, HSPG2, IARS1, IFI35, IL1B, IMP3, IRF1, ITGB3BP, KCNA2, KIF5A, KRT7, LAMC2, LGR4, LIPC, LYAR, MAML1, MIS12, MMP2, MPC2, MRPL3, MYL5, MYO1C, MYOG, NAT10, NF2, NFASC, NFKB2, NIP7, NOC3L, NOS1, NPEPPS, NR1H2, NSL1, NUP54, OSBPL1A, OSMR, PAFAH1B1, PAK2, PANX1, PARD6A, PATJ, PDCD11, PDGFRB, PHC2, PHF21A, PLAU, PNPLA3, POLR1D, PPP1R15A, PTGES, PTPRZ1, REL, RPL35A, RPL9, RPLP1, RPS4X, SEC24C, SELL, SFRP1, SFRP2, SHC4, SLC15A3, SLC22A7, SLPI, SMAD5, SMAD6, SMURF2, SORBS3, STAR, TAF2, TCF4, TDO2, TIAL1, TIMM21, TLR7, TNFRSF17, TRAF1, UQCRQ, WLS, WNT4, YES1

Column: 13073_2019_626_MOESM2_ESM.xlsx-PCM-SHC1
Genes (152): ARHGEF11, ASAH1, ATP6V0A1, ATP6V0D2, ATP6V1C1, ATP6V1E1, ATP6V1F, ATP6V1H, BLVRB, BTRC, CASP8, CCND1, CDC37, CDK2, CDS2, CHPF, CHST10, CLASP2, CLCN7, CLDN16, COL12A1, COL1A1, COL3A1, COL4A6, COL8A1, COPS2, COPS8, CPSF3, CSK, CTNNA2, CTNNB1, CXCL1, CXCL2, CXCL6, CYBRD1, CYLD, CYTH1, DCTN2, DDR1, DEPDC7, DLL1, DYNLL1, EGR1, EHHADH, EIF3I, EIF3M, EPAS1, EPCAM, EPHA1, ERBB2, ESRRG, ETS1, EXOC7, EXOSC2, FASLG, FASN, FGD4, FGF10, FGF7, FIG4, FZD2, GATAD2B, GBA2, GEMIN2, GJA1, GLMN, GMPR, GNB5, GPD1, GPNMB, GRN, GSTM3, H4C8, HDAC7, HGF, HNRNPM, HPR, HSPA4, IFIT3, IGF2BP1, IGFBP3, IL6, IMPDH2, INO80, IRS2, ITGA3, KCNAB2, KIFAP3, KLC1, LCN2, LIN28A, LPCAT1, LPCAT4, LRG1, MED17, MED27, MOV10, MRPS2, MVK, NARS1, NDST1, NIP7, NOB1, NRAS, NSF, NT5C, OTUB1, PA2G4, PAN3, PARD3, PATJ, PCBP1, PCF11, PDCD11, PFDN2, PIK3CD, PLRG1, POLR3E, POLR3F, PRKCI, PRKG1, PSAT1, PTGS1, RAC1, RPRD1A, RPS12, S1PR5, SAA1, SAFB, SFRP2, SIAH2, SLC26A3, SLC27A1, SMAD3, SMARCD3, SSR1, STARD8, SUMO1, TCEA1, TCF4, TJP1, TNFAIP6, TNFRSF10A, TNFRSF10D, TNFRSF13B, TOMM20, TRAT1, TRIM5, TTF1, UBA52, WNT7A, WNT7B

Column: 13073_2019_626_MOESM2_ESM.xlsx-PCM-SP100
Genes (158): ARHGEF2, ASPA, ATP6V0A4, ATP6V1C1, ATP6V1E1, ATP6V1F, ATP6V1H, B2M, BRCC3, C3, CAV1, CCNH, CDK17, CDK5, CDK6, CHST10, CHSY3, CLCN3, CLDN9, CLTA, COL13A1, COL17A1, COL1A2, COL7A1, COL8A1, COL8A2, COL9A3, COPS2, COPS3, CREM, CSF2, CTNNB1, CTR9, CTSK, CUL3, CXCL5, DAPP1, DBNL, DCN, DEGS2, DGUOK, DOCK11, DSC2, DUSP1, DVL2, EEA1, EFNB3, EIF2AK2, EIF3M, ELAVL1, EPHA1, ESRP1, ESRRA, EXOSC9, F2R, F2RL1, FADD, FANCG, FAS, FASLG, FCER1A, FKBP1A, FLG, FLT1, FLT3LG, FZD8, GGPS1, GGT7, GJB2, GNG12, GNPDA2, GPX6, GSN, GTF2F2, H4C9, HBS1L, HGF, HIPK2, HMOX2, HNRNPA2B1, HNRNPR, HPSE, HPX, HS3ST4, HSPA9, ICAM1, IKBKB, IL7, ITGAM, ITGAV, ITGB5, KANSL1, KARS1, KCNC1, KYAT1, LAMC3, LRRC57, LRRFIP1, MAGOH, MAP2K4, MED27, MRPL39, MRPL47, MRRF, MTF2, MTREX, MZT2B, NECTIN3, NOB1, NOC3L, OMD, OSMR, P2RY2, PAFAH1B1, PANX1, PARD3, PARP1, PCBP2, PCGF6, PDCD11, PDGFC, PFN1, PHF5A, PKP3, PLCG1, PRPF38A, PSMA4, PUM1, PYCARD, RACK1, RBPJ, REEP2, RELB, RNF135, RPRD2, RPS18, RXRA, S1PR3, SDC4, SKI, SMARCD3, SMPD2, SSR2, STAT3, STAT4, TAF1A, TCF7L1, TLE4, TNFRSF11B, TNFRSF17, TNFRSF1B, TNIP2, TUBA4A, TUFM, UBA52, UBXN1, WNT7B, ZBTB16

Column: 13073_2019_626_MOESM2_ESM.xlsx-PCM-SQSTM1
Genes (153): ARHGEF6, ATP13A2, ATP6V0B, ATP6V1E1, ATP6V1H, BAX, BECN1, CACNA1D, CAPN2, CCN2, CD151, CD44, CDK2, CHPF, CLEC7A, CLTC, COL15A1, COL16A1, COL3A1, COL4A6, COPA, COPB1, COPS3, COX5A, CREB3L2, CSK, CTNNB1, CTTN, CWC22, CXCL6, CYLD, CYP17A1, DAB2IP, DEGS1, DGKZ, DIMT1, DLG3, DNM1, DOCK2, DSC3, DYNLL1, EFNA5, EIF5A2, ENAH, EPHB4, EPS15, ESRP2, ESRRA, EXOC2, EZR, F2RL2, FBXL5, FCGR2A, FHL2, FKBP4, FOXK1, FYN, GAB1, GALNT10, GAPDHS, GEMIN2, GHR, GIT2, GJB6, GLI1, GLUD2, GPC6, GRIK3, GTF2F2, H4C11, HDAC1, HELZ2, HIPK2, HNRNPD, HSD3B7, IARS1, IFNGR2, IGFBP5, IL24, IL6, IL7R, ITGA2, ITGB3BP, ITGB5, ITSN1, KANSL2, KCNAB3, KDELR3, KLB, LAMP2, LARS1, LDHB, LRRC8A, MAN1B1, MAPK11, MAPK12, MFAP1, MTA3, MTIF3, MTR, MYBBP1A, MYH10, NDUFAF6, NIFK, NIP7, NOC3L, NOP2, P2RY6, PAPSS2, PCF11, PDCD11, PDCD1LG2, PDGFRB, PFDN2, POLR1A, POU5F1, PPP2CB, PPP2R5A, PRMT3, PRPF40A, PRPF8, PTHLH, RCL1, RHOC, RHOG, RNGTT, RPL11, RPL22, RPS12, RPS6, S100A8, SMAD3, SMPD1, SNAPC2, SNRNP40, STARD8, STAT4, TAF13, TAF1B, TARS1, TBX5, TEK, TGFB1I1, TLN1, TNF, TNFRSF4, TRAT1, TRIB3, UBE2D1, UBE2D3, UCN, WNT2B, ZSCAN10

Column: 13073_2019_626_MOESM2_ESM.xlsx-PCM-SYNJ2
Genes (150): ARPC1A, ATP5F1A, ATP6V0D2, ATP6V1F, B2M, BCAN, CACNG3, CASP1, CAT, CCN2, CD44, CDK2, CDK5, CHST10, CNTFR, COL17A1, COL3A1, COL4A1, COL5A1, COL9A3, CRB3, CRK, CRYL1, CTNNB1, CTSK, CXCL1, CXCL12, CYP27A1, DAPP1, DARS1, DCN, DDX18, DGKA, DHTKD1, DNAJB1, DOCK4, DPH3, DSG2, DUSP1, EDNRA, EPHA2, EPHA5, ERBB2, ERBIN, ERCC1, EVPL, EZR, FADD, FBXL5, FBXW11, FGF21, FLAD1, FLT1, GALNT15, GATA3, GBA2, GLDC, GLI1, GLUL, GMIP, GNS, GPCPD1, GRHL1, GRIA2, GRK5, GSK3A, H4C12, HAPLN1, HBS1L, HDAC8, HES5, HNRNPDL, HOXB2, HTR1F, IL12A, IL12RB2, IL6R, IMPDH2, IRF2, ITGA3, ITGB4, KCNH2, KDM1A, KNG1, KRAS, LAMB2, LEF1, LIN28A, LMAN1, LRRC8E, MAGOH, MAN2B1, MCHR1, MCL1, MSL2, MYH10, MYH9, NAT10, NOB1, NOP2, NPR2, NUDC, ORC3, PAH, PDCD11, PDCL, PGM1, PHB2, PICALM, PIGR, PIWIL2, POLR3H, PPP3CB, PRDM14, PRKCZ, PRKX, PRPF4, PYGO1, RAD17, RGS19, RIGI, RIPK2, RNF2, RPL13A, RPRD1A, RPS18, RPS27A, S100A9, SAFB, SDAD1, SH3KBP1, SNRPA1, SORBS3, SUCLG2, TBP, TCF12, TEAD2, TGFB1I1, TGFB3, TLR2, TNFAIP6, TNFSF10, TNFSF9, TRAT1, TWNK, VAV1, VCAM1, WDR19, WDR43, WNT5A

Column: 13073_2019_626_MOESM2_ESM.xlsx-PCM-TNFRSF1A
Genes (149): ARPC1B, ATP5F1E, ATP6V1C1, ATP6V1H, BCAN, BECN1, CALML5, CASP4, CD63, CDS2, CFLAR, COL28A1, COL4A2, COL5A2, COL8A1, COPG1, CPOX, CSK, CSNK1E, CSNK2A1, CTNND1, CXCL1, CXCL5, CXCL8, CYP17A1, CYP7B1, DDB2, DDX20, DEPDC7, DGKA, DIS3, DKK1, DLG3, DNM1, DPH5, DSC2, DSG2, DSP, EBI3, ENPEP, EPHA5, ERAP1, ERBB3, ETF1, ETS1, EZR, FKBP1A, FOXA1, FOXG1, FOXO1, GAS6, GLUD2, GMIP, GNB5, GOT1, GPC6, GPX2, GRK5, GRN, GSTA2, GTF2B, GTF2F1, H4C13, HES1, HES5, HEXB, HSPA4, HSPA4L, HSPA5, HTR1F, HVCN1, IFNLR1, IL24, IL2RB, IL4I1, IPO5, IRF2, ITGA4, ITGAX, ITGB6, KCNJ2, LDB1, LEMD3, LIMK1, LIPC, LPIN1, LRPPRC, MAGOH, MAP2K2, MAPKAPK2, MCRS1, MED11, MSR1, MUC4, MYH6, MYL5, MYO1C, NAE1, NAT10, NDUFS7, NOC3L, NUDT21, NUP188, PCNT, PCSK5, PDSS2, PFN2, PHB2, POLE, POLG2, PPFIA2, PPP1R3C, PRSS8, PSMA4, PTAFR, PUM3, RAB27A, RACK1, RANBP2, RASA1, RGS20, RPL13A, RPL18, RPS12, RPS28, RPS5, SHC1, SKA1, SPP1, SPTLC1, SRRM1, SVIP, SYF2, TCF4, TCF7L1, TGFB1, TJP1, TNIP1, TRAF3, TRRAP, TUBG2, UBE2D1, UGT2B7, UST, UTP3, WDR36, WNT4, WNT5B, XPO5

Column: 13073_2019_626_MOESM2_ESM.xlsx-PCM-TRADD
Genes (144): ARSB, ATP5MC2, ATP6V1E1, BCAP31, BECN1, BLK, CAMK2B, CAST, CAT, CD74, CHMP6, COL13A1, COL4A6, COL5A1, COL6A1, COPS8, CRYL1, CSNK2A2, CST3, CTNNB1, CTSF, CTSL, CTSV, CXCL8, CYP27A1, DBH, DDB2, DDX5, DECR1, DGKH, DLC1, DPH6, DPYSL2, DSC3, DUSP7, DYNC1LI1, EDN1, EFNA1, ENO2, EPHB2, ERAL1, EVPL, EXOC7, EYA4, F2R, FABP4, FBLN1, FGD4, FLT1, FTH1, FZD3, GBP2, GNAI3, GNG11, GNPDA2, GTF2B, GTF2F2, H4C14, HABP4, HADHA, HDAC9, HEY1, HEY2, HLA-DPB1, HNRNPK, HSPA4L, HSPA9, IFI30, IGFBP3, IL12B, IL12RB2, IL15RA, IL6, IL6R, IL7, IL7R, ILK, IRS2, IVL, KARS1, KCNMB2, KDSR, LMAN1, LUM, MAGOH, MED17, MED24, MED27, MMP2, MMP9, MRPL2, MRTFA, MSH6, MTTP, MUC5B, MYH9, NAGS, NCBP2, NOLC1, NOP14, NOX3, NUP160, NUP188, OBSL1, OTUB1, PFAS, PIGB, PLK3, PMVK, POLR1B, POLR1D, POLR2B, PPFIA3, PSMB8, PTCD3, PTGES, PTPN6, RABGGTB, RBMX, RCL1, RELN, RPL13, RPL18, RPL27, RPL30, RPS18, RPS3A, RPS4X, SIN3B, SLN, SNRPB2, SRSF11, SST, TLL1, TNFAIP3, TNFRSF10A, TNNI1, TRIP10, UBE2G1, UBE2L6, UXS1, VCL, WNT5A, XYLT1

Column: 13073_2019_626_MOESM2_ESM.xlsx-PCM-TXN
Genes (141): ASAH1, ATP5PF, ATP6V1F, BECN1, CASP4, CATSPER3, CCNH, CD244, CD63, CHMP7, CLCN7, COL15A1, COL5A2, COL6A2, CPOX, CRB3, CSK, CSTB, CTPS1, CTTN, CUL7, CYLD, CYP27A1, CYP7B1, DAB2IP, DDB2, DGKG, DHFR2, DHX36, DLL1, DOCK1, DPYSL3, DSG2, DYNC1LI2, EDN2, EGFR, EIF2B3, EIF2S1, ERCC1, ETS1, EXOC2, F2R, F2RL2, F7, FA2H, FGA, FHL2, FN1, FOS, FPR1, FYB1, GATA2, GLMN, GLRX, GNG12, GTF2F2, GTF2H1, GYS1, H4C15, HARS1, HDAC1, HLA-DRA, HMGA1, HMGB1, HNRNPM, HSPA5, IARS1, IFNB1, IL20, IL20RA, IL21R, IMPDH1, INHBE, IRS2, ITGA11, ITGA4, ITGA6, ITGAV, JAG2, KERA, KPNA4, LIN28A, LPAR1, MAML1, MAPK12, MED28, MED30, MPC2, MTA1, MUCL1, MYBL1, MYH10, MYH9, NDEL1, NFIC, NOB1, NOP2, NPFF, NR3C1, NUP107, NUP37, NUP54, OGT, PAFAH1B1, PFAS, PHF21A, PLXNA1, PNPLA7, POLR1D, POLR3K, POU5F1, PPP1R1B, PTGS1, PTGS2, PUM3, RACK1, REXO4, RHOBTB1, RPL15, RPL22, RPL34, RPL35, RPS3A, RSF1, S1PR1, SERBP1, SFN, SMARCC1, SNW1, SOCS2, SRSF4, STAM2, TNFRSF9, TNFSF9, TRAF2, WASF1, WNT5B, WNT7A, WWTR1, ZFP36, ZYX

Column: 13073_2019_626_MOESM2_ESM.xlsx-PCM-WNT5A
Genes (137): ASPA, ATP6V0A1, ATP6V1H, CASP8, CATSPERB, CD40, CD44, CD74, CHN1, COL16A1, COL6A2, COL6A3, CRYL1, CSK, CTNNB1, CTNND1, CTSH, CXCL8, CYP2U1, DARS1, DCTN6, DEGS1, DGKI, DHX9, DPH3, DPYSL4, DSC3, DSP, DVL2, ECM1, EFNA5, EIF2S2, EIF4B, EPHA1, EPHA5, F2R, FASN, FBXO27, FGF18, FGF2, FKBP1A, FKBP1B, FLAD1, FOSB, FZD7, GMPPA, GPC6, GPR65, GRN, GTPBP3, H2AC25, HBEGF, HDAC1, HEBP1, HEXB, HEY1, HLA-DRB1, HLTF, HSPA12A, IARS1, IFNGR1, IGF1, IGFBP2, IL3RA, IL4R, IL6R, INSM1, ISG20L2, ITGA6, ITGA7, ITGA8, ITGAV, ITGB1, JAK2, JUNB, KDM4A, KIF1A, LARS1, LRRK2, MCFD2, MED31, MEIS1, MEN1, MMP1, MPO, MYL6, NEDD1, NEK6, NFIX, NHERF1, NOB1, NOC2L, NR1H4, NUP153, NUP54, ORC3, P4HA2, PDIA5, PENK, PHB2, PHGDH, PIAS3, PIK3CD, POR, POU2F1, PPP3CB, PRDM14, PRMT3, PTK2, PTPA, RANBP2, RAP1A, RIGI, RIOK1, RPF2, RPL23, RPL27, RPL35A, RPL37, RSL24D1, SAP30, SF3A3, SGK1, SH3GL2, SMS, SPHK1, SPTB, STX4, THRAP3, TMEM67, TRAF3, UBE2L6, UIMC1, USP43, WASF3, WNT7B, XRCC4

Column: 13073_2019_626_MOESM2_ESM.xlsx-PCM-Unnamed_34
Genes (134): ATP13A2, ATP6V0A4, B3GAT3, CAV1, CBX4, CD44, CD63, CERK, CHMP2B, COL1A1, COL6A3, COL9A3, CSF3, CTNNB1, CTSK, CTSV, CXCL1, CXCL12, CYP7B1, DDB2, DDX20, DGKA, DKC1, DNM1, DOCK1, DPH5, DSG2, EFNA1, EGFR, EIF3A, EIF3I, ELF1, ENTPD6, EPHB4, ERCC1, ERP44, F2RL2, FER, FGFR1, FGFR3, FGG, FLT1, FOXK1, FZD6, GGCT, GPC6, GRAP2, GRK5, GTF2F2, GUCY1A1, H4C16, HDAC2, HGSNAT, HLA-B, HSD17B10, HSPA6, IFNB1, IFNGR2, IFNLR1, IL12B, IMP3, IMPDH2, IRS2, ISL1, ITCH, ITGA7, ITGA9, ITGB1, JAG2, JUP, KHDRBS1, KIF5A, KIF7, KIRREL3, KLHL22, KPNA4, LDHB, LTV1, MED6, MFAP1, MITF, MOV10, MRPL10, MRPL13, MT2A, NDST1, NF2, NFKB1, NOC3L, NPR2, NUP160, NUP37, ORM1, PAN3, PDCD11, PDIA6, PHF21A, PHF5A, PIKFYVE, PIN1, PLAUR, PLCD4, PLXNA1, PPP1CC, PRKD1, PSAT1, PSMB7, PTPN6, RBBP6, RPL13, RPL13A, RPL24, RPL31, RPL37, RPL5, SAFB, SAP30, SDC2, SEMA3A, SESN2, SIRT1, SLC12A1, SLC27A1, ST14, ST6GALNAC2, SYCP3, TFPI, TNFAIP3, TNRC6C, TSR1, UBE2V2, VPS26A, YARS1, YWHAZ

Column: 13073_2019_626_MOESM2_ESM.xlsx-PCM-Unnamed_35
Genes (132): ATP6V0A1, ATP6V0D2, BAAT, CCAR1, CD63, CD74, CDC27, CHCHD3, CHPF, COL27A1, COL7A1, CREB3L2, CST3, CTTN, CXXC5, CYP27A1, DGKH, DGKI, DIMT1, DNA2, DOCK1, DPH3, DPYSL4, DUSP3, DUSP4, DYNC1I1, EFNB2, EGFR, EIF2AK2, EIF3D, ELL2, ENTPD6, ERBB2, ERBB3, ERCC1, EXOC2, FGD1, FGF1, FGF2, FGFR4, FKBP1A, FLNC, FLT1, FN1, FYN, GFM2, GGPS1, GRB10, HBEGF, HIPK2, HPSE, HRH1, HS3ST3B1, HSP90AB1, HSPA5, IFNGR1, IL4R, INO80, INPP5J, ISG20, ISG20L2, ITGA2, ITGA9, ITGB3BP, ITGB5, ITPKA, JUP, KAT2B, KCNA1, KIF7, KLK2, KRT8, LAMB2, LCP2, LRRK2, LTV1, LYAR, MAN1B1, MAT2B, MEIS1, MFAP1, MGA, MMP1, MRPL3, MUCL1, MYH6, NF2, NFKB1, NIPAL4, NOL6, NR3C1, ORC3, PA2G4, PCF11, PFAS, PGM1, PHF21A, PIAS4, PKP1, PLCG1, PLXNA4, PML, POU5F1, PPIL1, PPP1R12A, PRIM1, PRMT2, PSPH, PTPN2, RPL13, RPL24, RPL27, RPL37, RPL37A, RPL8, RXRA, SEC61A2, SEPTIN7, SIRT3, SMAD2, SMAD4, SMARCA5, SNAP91, SYK, SYNE2, TAF5, THBS3, TNFRSF1A, UBXN7, USP42, VPS4B, YARS2

Column: 13073_2019_626_MOESM2_ESM.xlsx-PCM-Unnamed_36
Genes (132): ATP6V0A4, ATP6V1C1, BECN1, CCT3, CD74, CDC37L1, CHCHD6, CHPF, CLCN7, COL4A1, COL8A1, CSF3, CSTB, DCN, DGKG, DLL1, DNAJA1, DNMT3B, DPH3, DPYD, DUSP6, E2F6, ECM1, EGFR, ELP1, ELP2, EPHA2, EPHA5, ERBB3, EVPL, FABP7, FADD, FARP2, FBLN1, FCGR2A, FGF2, FKBP4, FLT1, FN1, FPR1, FYN, GBP1, GGT6, GNAI1, GTF2H1, HEY1, HSBP1, HSPA12A, HSPG2, HTR1F, IFITM2, IFNLR1, IGF2BP1, IMMT, INHBB, IP6K2, ITGA2, ITGA6, ITGA9, ITGAL, ITGB5, JAG2, JAM2, KCNB1, KDM7A, KDSR, KLF4, KLK3, LAMA1, LAMA3, LAMC1, LARS1, LEF1, LRRFIP1, MAGOH, MDM4, MMP1, MMP2, MMP3, MORF4L1, MRPS2, NDST3, NDUFA6, NFKB2, NOC3L, NOP2, NUCLEOLIN, P4HA2, PAPSS2, PDCD11, PFDN2, PLAU, PLCG1, PLRG1, POU5F1, PPA1, PPP2R5D, PREX1, PRKG1, PRKG2, PROZ, PSMA4, PSMB7, RARS2, RCL1, RHOC, RIGI, RIOK2, RPL13A, RPL3, RPL31, RPL37, RPL5, RPL9, RPS12, SECISBP2, SERPINB10, SHC1, SMAD4, SMAD5, SMARCE1, SOAT2, SUMO1, TEX15, THBS3, TLN2, TNIP1, TPBG, USP22, VAV1, WNT10A, ZKSCAN4

Column: 13073_2019_626_MOESM2_ESM.xlsx-PCM-Unnamed_37
Genes (128): ATP6V0D2, ATP6V1E1, CCT6B, CDC42EP3, CDK7, CDS2, CHSY3, CLCN7, COL4A2, CREB3, CRYL1, CTLA4, CTNNB1, DGKA, DNAJA4, DNAJB1, DPH3, DPY30, DUSP3, DVL2, EDEM1, EGR1, ELP2, ELP6, EPHA3, ERBIN, ESRRA, ETF1, EZR, F2, F3, FBXL4, FBXO27, FCGR2A, FGFR1, FHL2, FLT1, FMOD, FN1, GAS6, GBP2, GLS, GNB4, GNMT, GRB10, HEY1, HEY2, HSPA4, HSPA6, HTR1F, IFI35, IGFBP4, IL12A, IL1B, IRF1, ITGA3, ITGB4, JAG2, KAT2B, KCNC1, KIF19, KLC1, KLK3, KREMEN2, LAMA5, LAMB3, LCP2, LIG4, LRIG1, MAP2K2, MCF2L, MDN1, MEF2A, MMP10, MPV17, MRPL3, MRPS25, MRTFA, MTREX, NDST4, NDUFAF6, NEK6, NLRP1, NR1H4, NUP160, P4HA3, PA2G4, PCNT, PDGFRB, PFDN2, PGM2, POLR2L, PPA2, PPIE, PPP1CC, PPP1R12A, PPP3CB, PRKACB, PUM2, PUM3, RACK1, RGS19, RHOC, RIOK1, RPL15, RPL30, RPL37, RPL37A, RPL8, RSL1D1, S1PR3, SERPINF2, SIRT1, SKAP2, SLC16A3, SMC6, SNAP23, SRR, TAF9B, TIMM17A, TNS3, TOPORS, TRAF1, TSKU, TUBB2A, WDR3, WNT4, ZNF143

Column: 13073_2019_626_MOESM2_ESM.xlsx-PCM-Unnamed_38
Genes (128): ATP6V1C1, ATP6V1F, CDK6, CDS1, CERK, CHMP2B, CLCN7, COL15A1, COL6A2, CSF3, CTSH, CUL7, CXCL12, DGKH, DPH5, DSC1, DUSP4, E2F2, EDEM2, EFNA5, ELP3, ENTPD6, EPHA1, EPS15, ERCC1, EXOC4, FABP4, FARP2, FAS, FBLN5, FBXO27, FLT1, FN1, FOS, FOXA1, FPR1, FYN, GDF5, GJB2, GLI1, GLS, GNA12, GNAI1, GNPDA1, HDAC4, HEY2, HIPK2, HMGCS2, ICAM1, IFITM3, IL15, IL15RA, IL20RB, IL6, IRF5, ITGA4, ITGB4, ITGB6, KCNH2, KDM4A, LAMB3, LAMC1, LAMC2, LEF1, LGALS3, LHX2, LMO2, LRRK2, LSM4, LTBR, LTV1, MAP2K2, MAPK12, MEF2A, MMP2, MRPL47, MRPS10, MRPS35, MSR1, MYH10, NDUFB10, NFIC, NINL, NLRP3, NR1H2, NRBP1, NUP54, P4HB, PDS5B, PFN1, PHB2, PIK3CD, POLR3D, PPAT, PPP2R1B, PPP3CB, PRDM14, PTPN1, RACK1, RAD17, RARS2, RCL1, REL, ROBO1, RPF2, RPL22, RPL22L1, RPL32, RPL5, RPL9, S1PR1, S1PR3, SHC1, SLC20A1, SLPI, SMAD2, SMARCA5, SPHK1, SRSF11, SSNA1, TCF12, TIMM21, TRAF3, TUBB2B, TUBGCP4, VLDLR, WNT7A, XRN2

Column: 13073_2019_626_MOESM2_ESM.xlsx-PCM-Unnamed_39
Genes (125): ATP6V1E1, ATP6V1H, CDK7, CFD, CHCHD3, CHPF, COL16A1, COL6A3, COL9A3, CST3, CTSK, CYP2U1, DCN, DLG3, DSC2, DUSP6, DVL2, EED, ELP3, ELP4, EPHA3, ERBB2, ERCC1, EXOC2, FBXL4, FCER1G, FCGR2A, FGF10, FLNB, FOSL1, FOXO1, FUT3, FZD6, GAS6, GGT7, GJB6, GNAI3, GNG11, GNG12, GPC6, GRB7, HAUS1, HEXB, HSD11B2, HTN1, IFI35, IL15, IL1B, IL4R, IL6, IRF6, ITGA11, ITGA7, ITGB6, IVL, KCNH6, KDM4C, LAMC2, LGALS3, LGALS3BP, LHX3, LIMK2, LRIG1, MAD2L2, MAFB, MAP2K3, MASP1, MBOAT1, MED12, MEF2D, MINPP1, MRPL34, MRPS9, MRTO4, MYH9, NAE1, NCF2, NDEL1, NDUFB9, NFIX, NPFF, NRAS, NRBP1, OGN, PCOLCE2, PDAP1, PDCD11, PGM1, PHF5A, PIK3CD, POLR3GL, PPP2R3B, PRDX6, PRKCB, PSMA8, RAB3GAP2, RACK1, RCL1, RELA, RHOC, RIOK1, RNPS1, RPL11, RPL27, RPL35, RPL7L1, RPL8, RPS23, SHC1, SLC25A32, SMAD3, SMG6, SOCS5, SPRY2, STAG1, SUCNR1, SULT2A1, TGFB2, TGFB3, THBD, TLE2, TRIO, UPF3B, WDR75, WNT7B
